Gene lists read by software from the paper's tables and supplementary files (Rummagene). Names were converted to human gene symbols, whatever the organism studied; row order is not kept.

Genes (212): ELMOD3, CABP2, CHSY1, PEX1, LMX1A, LOXL3, MYO6, CCDC50, LHX3, CLRN1, NDP, POLR1C, ILDR1, SLC26A5, PEX6, KCNE1, FGFR3, TPRN, GRXCR2, PEX26, CD164, AMMECR1, SLC4A11, ATP2B2, SLC17A8, KCNQ4, FDXR, MARVELD2, OTOGL, COL4A3, SNAI2, TMEM132E, KITLG, CLPP, EYA1, SIX2, HARS2, LRP2, COL4A6, PLS1, HOMER2, CLIC5, TSPEAR, NF2, COL9A3, HOXA2, DIAPH3, CDC14A, POLR1D, PAX1, GRAP, ACTB, CIB2, ANKH, TMIE, GREB1L, PDE1C, PJVK, LRTOMT, DNMT1, MGP, OPA1, FGFR1, MYH9, GAB1, HSD17B4, SLC52A2, USH2A, GJB3, DIABLO, MASP1, STRC, SEMA3E, EDNRB, TWNK, S1PR2, CLDN9, MET, NARS2, EPS8, POU3F4, IFNLR1, TUBB4B, EPS8L2, MSRB3, NLRP3, MYO15A, SIX1, TRIOBP, MANBA, SPNS2, ESRRB, SUCLA2, KARS1, ROR1, ATP6V1B2, OTOA, KMT2D, POLR1B, SIX5, BTD, ADGRV1, RIPOR2, PAX3, ERAL1, HGF, GPSM2, COL9A2, TMC1, LARS2, OTOF, OTOG, FITM2, MT-ND1, DMXL2, WBP2, FGFR2, WHRN, CEACAM16, SLC33A1, SLC52A3, SLC44A4, MYH14, KCNJ10, GSDME, LHFPL5, TIMM8A, SERPINB6, AIFM1, TMEM126A, GIPC3, COCH, SYNE4, WFS1, ATP6V1B1, SMPX, MPZL2, GPRASP2, NEFL, CHD7, TJP2, MYO7A, RDX, COL4A5, CEP78, EDN3, ESPN, GRXCR1, TFAP2A, P2RX2, DIAPH1, ALMS1, MT-CO1, GJB2, MYO3A, NR2F1, PCDH15, CISD2, COL9A1, BDP1, COL11A1, REST, BSND, DLX5, NOG, CDH23, SLITRK6, PPIP5K2, SLC26A4, COL2A1, GATA3, RAI1, TMPRSS3, FGF3, TNC, SOX10, ADCY1, MCM2, BCS1L, COL4A4, CRYM, GRHL2, EYA4, PDZD7, SLC22A4, HOXB1, DCAF17, TBC1D24, LOXHD1, CACNA1D, TBL1X, ATP6V0A4, TECTA, FOXI1, TRRAP, MITF, PRPS1, ABHD12, TCOF1, POU4F3, OSBPL2, MAN2B1, SLC19A2, TBX1, AFG2A, DCDC2, DSPP, PTPRQ, USH1C, COL11A2, USH1G, ACTG1
Column: 40246_2025_891_MOESM1_ESM.xlsx-Supplementary_Table_S8-Supplementary_Table_S8_-_Deafness_Variation_Database_DVD_and_International_Mouse_Phenotyping_Consortium_IMPC_Gene_Lists

Genes (30): CLRN1, TRIOBP, SLC17A8, EPS8L2, GJB3, GRXCR1, MPZL2, CABP2, CIB2, HOXA2, MYO3A, OTOA, OTOG, TPRN, CHSY1, REST, HSD17B4, NR2F1, ADGRV1, KCNE1, MARVELD2, HARS2, MYO6, OTOGL, CLPP, GIPC3, HOMER2, COL9A2, PJVK, COL9A3
Column: 40246_2025_891_MOESM1_ESM.xlsx-Supplementary_Table_S8-Unnamed_2

Genes (66): MARVELD2, ZCCHC14, KLC2, CABP2, BAIAP2L2, COL9A2, OTOG, ACVR2A, NPTN, HOMER2, ELMOD1, TPRN, CHSY1, UBE2B, PHF6, MPZL2, MYO3A, DNASE1, TMTC4, NR2F1, ACSL4, TOX, AAK1, SLC17A8, IKZF5, NIN, CCDC92, CCDC88C, VTI1A, CIB2, EMB, WDTC1, CYB5R2, MED28, OTOA, GGA1, SLC4A10, SEMA3F, SPNS2, AP3S1, UBE2G1, EWSR1, REST, USH1C, MPDZ, NEDD4L, NISCH, GPR152, TRIOBP, MYO6, OTOGL, AP3M2, COL9A3, KLHL18, TRAM2, GJB3, EPS8L1, HARS2, KCNE1, HSD17B4, GRXCR1, PPM1A, ANKRD11, CLPP, CLRN1, ATP2B1
Column: 40246_2025_891_MOESM1_ESM.xlsx-Supplementary_Table_S14-Supplementary_Table_S14_-_Auditory_Brainstem_Response_ABR_of_genes_according_to_IMPC

Genes (48): NEDD4L, PHF6, NIN, KLC2, GGA1, IKZF5, WDTC1, CLPP, HSD17B4, HOMER2, NFATC3, CHSY1, SLC17A8, SPNS2, GJB3, SEMA3F, TOX, MYO6, VTI1A, NR2F1, CABP2, DNASE1, EWSR1, ACSL4, TPRN, BAIAP2L2, REST, ZCCHC14, TMTC4, EMB, CCDC88C, NPTN, MYO3A, OTOG, AAK1, ACVR2A, EPS8L1, TRIOBP, ATP2B1, USH1C, GPR152, NISCH, ELMOD1, PPM1A, KCNE1, SLC4A10, HARS2, CYB5R2
Column: 40246_2025_891_MOESM1_ESM.xlsx-Supplementary_Table_S17-Unnamed_10

Genes (69): TOX, KLF1, REL, ETS1, TAF1, TWIST1, TWIST2, NEUROD2, ID2, ZEB1, MYB, ESRRG, PPARA, NKX2-5, RUNX3, RUNX2, STAT1, SUPT3H, EGR2, IRX1, FLI1, NCOR2, NFKB2, FOXO1, FOXM1, POU4F3, HIF1A, FOS, NR1H4, CTNNB1, RORA, ATF1, SMARCA1, YY1, JUNB, SP3, CREB1, NR0B1, STAT3, HNF4A, SNAI1, TCF7L2, RELB, CEBPG, TP53, SP1, NFKB1, SSRP1, TCF3, JUND, MYOD1, GATA3, SOX9, MYC, ZNF335, HES1, RELA, AR, FOXO3, GLI2, GLI1, MEF2C, THRA, TFAP2A, JUN, ESRRA, NR1I2, EWSR1, ZBTB7B
Column: 40246_2025_891_MOESM1_ESM.xlsx-Supplementary_Table_S19-Supplementary_Table_S19_-_Possible_Transcription_Factors_according_to_CollecTRI_in_Homosapiens; 40246_2025_891_MOESM1_ESM.xlsx-Supplementary_Table_S19-Unnamed_1

Genes (21): EMB, DNASE1, REST, UBE2B, COL9A2, TOX, HSD17B4, NISCH, TRAM2, WDTC1, NEDD4L, ATP2B1, KCNE1, COL9A3, MYO6, EWSR1, SEMA3F, NFATC3, NR2F1, GJB3, UBE2G1
Column: 40246_2025_891_MOESM1_ESM.xlsx-Supplementary_Table_S19-Unnamed_10

Genes (41): TRIOBP, MYO6, ACSL4, HSD17B4, USH1C, ANKRD11, MPDZ, GPR152, DNASE1, MARVELD2, EPS8L2, OTOA, ZCCHC14, CLRN1, NPTN, GRXCR1, AP3S1, MYO3A, SLC17A8, NEDD4L, OTOGL, GJB3, TPRN, EMB, COL9A2, CABP2, UBE2G1, KCNE1, NIN, CCDC88C, TRAM2, KLHL18, OCM, COL9A3, CIB2, OTOG, CLPP, ATP2B1, AAK1, HARS2, AP3M2
Column: 40246_2025_891_MOESM1_ESM.xlsx-Supplementary_Table_S25-Supplementary_Table_S25_Protein-Protein_Interaction_Networks_According_to_STRING_in_Homo_Sapiens; 40246_2025_891_MOESM1_ESM.xlsx-Supplementary_Table_S25-Unnamed_1

Paper: PMC12751684
